Paper: PMC4227062
Source: Rummagene, which extracts columns of genes from supplementary tables. Genes are given as human symbols even where the study used another organism, and not in the table's order.

Column: ar4597.nxml--Symbol
Caption: quantification (UV) spectrometry (Nanodrop, Thermo Scientific) and cDNA synthesis were performed as described before [**2**]  Quantitative PCR primer list aACANCA12COL1A1COL2A1COMPCD24FOXF1KRT19PAX1PTNSOX9T
Genes (12): COL2A1, COL1A1, PAX1, SOX9, KRT19, CA12, ACAN, FOXF1, CD24, TBXT, PTN, COMP
